Paper: PMC12697342 (part 9 of 9)
Source: Rummagene, which extracts columns of genes from supplementary tables. Genes are given as human symbols even where the study used another organism, and not in the table's order.

Column: jem_20250471_tables4.xlsx-PP_FDC-gene
Genes (1520): A2M, A4GALT, ABCA3, ABCC1, ABCC3, ABCC4, ABCC9, ABHD17C, ABHD2, ABI3BP, ABRACL, ABTB2, ACACA, ACER3, ACHE, ACKR1, ACTA2, ACTN1, ACTR3, ADAM12, ADAM19, ADAM22, ADAMTS1, ADAMTS2, ADAMTS9, ADD1, ADGRB3, ADGRG2, ADGRL2, ADGRL3, ADH1B, ADH5, ADI1, ADIPOR2, ADIRF, ADM, ADRA1A, AEBP1, AFAP1, AFDN, AFF3, AGAP1, AGO3, AHCYL2, AHNAK, AIF1, AIP, AKAP12, AKR1B1, AKR1C1, AKR1C2, ALDH2, ALDH7A1, ALDOA, ALG5, ALOX5, ALPK2, ANAPC5, ANAPC7, ANGPT1, ANGPTL1, ANK3, ANKH, ANKRD10, ANKRD17, ANKRD29, ANKRD36, ANKRD44, ANKRD6, ANKS1A, ANO10, ANO5, ANO9, ANP32B, ANXA1, ANXA5, ANXA7, APBB2, APCDD1, APOC1, APOE, APOL1, ARHGAP10, ARHGAP15, ARHGAP22, ARHGAP26, ARHGAP29, ARHGAP31, ARHGAP32, ARHGAP42, ARHGAP6, ARHGEF10, ARHGEF10L, ARHGEF12, ARHGEF26, ARHGEF3, ARHGEF7, ARID1B, ARID4B, ARID5B, ARL1, ARL17A, ARL6IP4, ARLN, ARPC1B, ARPC3, ARRDC3, ART4, ASAP1, ASPH, ASXL1, ATF3, ATG10, ATL2, ATP2B1, ATP5F1A, ATP5F1D, ATP5MC2, ATP5ME, ATP5MG, ATP5PF, ATP5PO, ATP6V0C, ATP8A1, ATRNL1, ATXN1, AUTS2, BACE2, BAG3, BAMBI, BCAS3, BCAT2, BCKDHB, BCL2, BCL2A1, BCL6, BCL7C, BCLAF1, BDH2, BEX3, BGN, BICC1, BIRC2, BMAL2, BMERB1, BMP2K, BMP4, BNC2, BOC, BRD2, BRK1, BST2, BTBD9, BTF3, BTG1, BTG2, BTN2A2, BZW1, C11orf58, C11orf96, C12orf57, C12orf75, C1QL1, C1QTNF1, C1QTNF3, C1R, C1orf21, C2CD2, C3, C5AR1, C5orf15, C7, CA3, CACNA2D1, CACNA2D3, CACNB2, CADM1, CADPS2, CALCOCO2, CALHM6, CAMK2N1, CAMLG, CAPG, CAPN2, CAPN6, CARMIL1, CASK, CAV1, CAVIN1, CBLB, CCDC191, CCDC57, CCDC68, CCDC71L, CCDC80, CCDC91, CCL19, CCL2, CCL21, CCN1, CCN2, CCND2, CCNI, CCNL1, CD14, CD200, CD24, CD248, CD302, CD34, CD55, CD9, CD99, CDC42EP4, CDC42SE2, CDH1, CDH11, CDH2, CDH3, CDK13, CDK14, CDK8, CDKN1A, CDKN1C, CEBPD, CELF1, CELSR1, CEP170, CERS2, CES1, CFAP221, CFD, CFH, CFLAR, CFP, CHCHD2, CHD6, CHL1, CHN1, CHPT1, CHRDL1, CHRDL2, CHRNA3, CHRNA7, CHST4, CIRBP, CISD1, CITED2, CITED4, CKB, CLEC16A, CLEC2B, CLEC2D, CLIC2, CLIC4, CLIP3, CLN5, CLN8, CLPTM1, CLSTN3, CLU, CMIP, CNBP, CNN1, CNP, CNR1, CNTN4, COL12A1, COL13A1, COL14A1, COL1A1, COL1A2, COL27A1, COL3A1, COL4A3, COL4A4, COL5A1, COL5A2, COL6A1, COL6A3, COMT, COPZ2, COQ8A, CORO1C, COTL1, COX5B, COX6B1, COX6C, COX7C, COX8A, CP, CPE, CPED1, CPNE1, CPNE3, CPXM2, CR1, CR1L, CR2, CREB3L2, CREB5, CRIM1, CRIP1, CRISPLD2, CRTAP, CRYBG3, CSF1, CSF2RA, CSF2RB, CSNK1A1, CSNK2B, CSRNP1, CSRP1, CST6, CSTA, CTDSPL, CTHRC1, CTSC, CTSF, CTSH, CTSK, CTSS, CTSZ, CTTNBP2NL, CUX1, CXCL1, CXCL12, CXCL13, CXCL14, CXCL2, CXCR4, CYBA, CYBRD1, CYGB, CYP1B1, CYP27A1, CYP7B1, CYS1, CYTH1, DAB2, DACH1, DAPK1, DAPK2, DAPP1, DAZAP2, DCBLD2, DCN, DCP1A, DDIT4, DDX3Y, DECR1, DEK, DENND2A, DEPP1, DHRS7, DHRS7B, DIAPH2, DIPK2A, DIS3L2, DKK3, DLC1, DLG2, DMD, DMRTA1, DNAH7, DNAJB1, DNAJC7, DNASE2, DNPEP, DNPH1, DOC2B, DOCK10, DOCK7, DPT, DPYD, DRC9, DSC2, DSG2, DSP, DSTN, DTNA, DTNB, DUSP1, DYNLT1, DYRK1A, DZIP1, EBF1, ECD, EDN1, EDNRB, EEF1B2, EEF1D, EEF1G, EEF2, EEIG2, EFEMP1, EFNB2, EGLN1, EGR1, EHD1, EHD2, EHD4, EID1, EIF1B, EIF3E, EIF3F, EIF3G, EIF3H, EIF3K, EIF3L, EIF4A1, EIF4A2, EIF4A3, EIF4B, EIF4G3, ELN, ELOVL5, EMP1, EMP2, EMP3, ENAH, ENO1, ENOSF1, ENOX1, ENPP1, ENPP2, EPAS1, EPB41L2, EPB41L3, EPB41L4A, EPC1, EPC2, EPCIP, EPHA3, EPHB6, EPHX1, EPHX2, EPS15, ERGIC1, ERICH1, ERICH3, ERP44, ESD, ESRRG, ESYT2, ETS2, ETV6, EVA1B, EVA1C, EXOC3L4, EZR, F10, F11R, F3, FADS1, FADS2, FAIM2, FAM107A, FAM114A1, FAM13C, FAM163A, FAM171A1, FAM20A, FAM3B, FAM53B, FAM78B, FAU, FBLIM1, FBLN1, FBLN5, FBN2, FBXL7, FCAMR, FCER2, FCHO1, FDCSP, FDFT1, FER, FGD4, FGD6, FGF10, FGF11, FGF13, FGF7, FGFR4, FGGY, FHIT, FHL1, FHL2, FIBIN, FIGN, FJX1, FKBP10, FKBP1A, FKBP8, FLOT2, FLT3LG, FMNL2, FMOD, FN1, FNBP1, FNTA, FOS, FOSB, FOXF1, FOXN3, FOXP2, FOXP4, FRMD4A, FRMPD1, FRZB, FSIP1, FSTL1, FUNDC2, FUT4, FXYD1, FXYD6, FYB1, G0S2, GABARAP, GABRG3, GADD45A, GADD45B, GADD45G, GALNT14, GALNT18, GAPDH, GAS7, GASK1A, GASK1B, GBP1, GBP2, GCNT1, GET1, GFOD1, GFRA1, GJA4, GLI3, GLIS3, GLT8D2, GLUL, GNAL, GNAQ, GNG10, GNG11, GNG12, GNG2, GOLGB1, GOLIM4, GP1BA, GPATCH2L, GPC4, GPC6, GPNMB, GPX3, GREM1, GRIA3, GRIP1, GRK5, GSAP, GSE1, GSN, GSTM2, GSTM3, GSTM5, GUCY1A1, GUCY1A2, GUCY1B1, GUK1, GULP1, GYPC, H1-0, H1-10, H1-4, H2AZ1, H3-3A, H4C3, HACD3, HADHA, HAPLN3, HAS2, HCK, HDAC9, HELB, HERC1, HERC4, HES1, HIF3A, HIPK2, HLA-A, HLA-C, HLA-DMA, HLA-DPA1, HLA-DPB1, HLA-DRA, HLA-DRB1, HLA-DRB5, HLA-E, HMCN1, HMGCR, HMGCS1, HMGN2, HMGN3, HNRNPA0, HNRNPA1, HNRNPA3, HNRNPLL, HOPX, HPCAL1, HPGD, HPS5, HSPA1B, HSPA8, HSPB1, HSPB2, HSPB6, HTRA1, ICA1, ICAM2, ID2, ID4, IDI1, IDO1, IER2, IER5, IFI27, IFI27L2, IFITM1, IFITM2, IFITM3, IFNGR2, IFT43, IGF2, IGFBP3, IGFBP4, IGFBP5, IGFBP6, IGFBP7, IK, IL11RA, IL15RA, IL17REL, IL1R1, IL1RAPL1, IL21R, IL27RA, IL2RG, IL32, IL33, IL34, IL4I1, IL4R, IMPDH2, INPP4A, INPP4B, IQCK, IRF1, IRF2BP2, IRS1, IRS2, ISOC1, ITGA1, ITGA6, ITGA8, ITGAM, ITGAV, ITGB2, ITGB4, ITGB8, ITIH5, ITM2A, ITM2B, ITM2C, ITPR2, JAK2, JAK3, JAM2, JUNB, JUND, KALRN, KANK1, KANK2, KAT6B, KAZN, KCNB2, KCNH1, KCNK13, KCNMA1, KCNT2, KDM2A, KDM4C, KDM6A, KEL, KHDRBS1, KIAA0408, KIAA1217, KIF3A, KIFC3, KIRREL3, KITLG, KLF2, KLF4, KLF9, KLHL13, KLHL24, L1CAM, L3MBTL4, LAMA2, LAMA3, LAMA4, LAMB1, LAMB3, LAMC1, LAMC2, LAMTOR4, LAPTM4A, LARGE1, LARP6, LAYN, LBH, LDB2, LDHB, LDLRAD3, LDLRAD4, LGALS1, LGALS9, LGI2, LHFPL6, LIFR, LIPG, LMF1, LMOD1, LRCH3, LRIG1, LRMDA, LRP1, LRRC8B, LRRC8D, LRRK1, LRTM1, LSAMP, LSR, LTA4H, LTBP1, LTBP2, LTBP4, LTF, LUM, LY6E, LY96, MACF1, MACROD2, MACROH2A2, MADCAM1, MAFF, MAGED2, MAGEH1, MAGI1, MALT1, MAMDC2, MAN1A1, MAOB, MAP1LC3A, MAP2K1, MAP3K14, MAP3K5, MARCKSL1, MASP1, MAT2A, MATN2, MBNL1, MBNL2, MBOAT2, MCAM, MCC, MED13L, MED27, MED6, MEIS1, MFAP2, MFAP4, MGP, MIA, MID1, MIF, MITF, MLF1, MMD, MMP19, MMP2, MMP23B, MNDA, MPZL1, MRC2, MRGPRF, MRPL43, MSMO1, MSRB2, MSRB3, MT-ATP8, MT-ND6, MT1E, MT1M, MT1X, MT2A, MTCH2, MTCP1, MTHFD2, MTHFS, MTSS1, MVD, MVP, MXRA8, MYC, MYH10, MYH11, MYL12B, MYL6B, MYL9, MYLK, MYO1B, MYO1E, MYO6, MYOF, MZT2A, MZT2B, NAALADL2, NACA, NALF1, NAMPT, NAP1L1, NAV1, NAV2, NBEA, NBEAL1, NBL1, NCEH1, NCKAP5, NCS1, NDN, NDRG2, NDUFA11, NDUFAF4, NDUFB4, NDUFS5, NEBL, NECAP2, NECTIN2, NEGR1, NEK6, NELL1, NENF, NEXN, NF1, NFASC, NFATC2, NFE2L1, NFE2L3, NFIL3, NFIX, NFKBIA, NFKBIE, NFKBIZ, NGFR, NHERF2, NID1, NINJ1, NLGN4X, NNMT, NOL4, NOP53, NOVA1, NPAS2, NPAS3, NPB, NPC1, NPDC1, NPHS1, NPL, NPM1, NPNT, NPPC, NR2F1, NR2F2, NR4A1, NRCAM, NREP, NRG1, NRG2, NRIP1, NRP1, NRXN1, NRXN3, NSA2, NT5DC1, NTM, NUB1, NUCKS1, NUCLEOLIN, NUDT4, NUMA1, NUPR1, NUS1, NUTF2, NXN, NXPE3, OAF, OCA2, OGA, OGFRL1, OGN, OLFML1, OLFML3, OSBPL1A, OSR1, OTULIN, OTULINL, OXR1, P4HA1, PA2G4, PABPC1, PACS1, PALLD, PALM2AKAP2, PAM, PAN3, PAPLN, PAPPA, PAPSS1, PAPSS2, PAQR3, PARD3B, PARM1, PBXIP1, PCBD1, PCBP3, PCCA, PCDH11X, PCDH11Y, PCDH7, PCDHAC1, PCDHGC3, PCGF5, PCNP, PCNX1, PCOLCE, PCOLCE2, PCSK5, PCYT2, PDCD1LG2, PDE1A, PDE3A, PDE4B, PDE4D, PDE5A, PDE7A, PDE8A, PDGFRA, PDIA6, PDK3, PDK4, PDLIM2, PDLIM3, PDLIM4, PDZRN3, PDZRN4, PEA15, PEBP4, PEPD, PFDN5, PFKFB3, PGF, PGRMC2, PHF21A, PHF21B, PHF3, PHLDA1, PHLDB1, PICALM, PID1, PIK3CA, PIK3CB, PIK3R1, PITPNB, PITPNC1, PIWIL4, PKDCC, PKP2, PLA2G4C, PLA2G6, PLAAT4, PLAC9, PLAT, PLCB4, PLCXD3, PLD1, PLD3, PLEK, PLEKHA5, PLEKHG1, PLEKHH2, PLGRKT, PLK2, PLOD2, PLP2, PLPP1, PLTP, PLXDC1, PMEPA1, PMP22, PNRC1, POGLUT1, POGLUT3, POLR1D, PPFIBP2, PPIA, PPIL6, PPP1CC, PPP1R15A, PPP1R2, PRDM2, PRDX6, PREX2, PRKAR2A, PRKAR2B, PRKCA, PRKCE, PRKG1, PRKN, PRNP, PROCR, PROS1, PRR16, PRRX1, PRSS12, PRTFDC1, PRUNE2, PSD3, PSIP1, PSME1, PSME4, PSPC1, PTEN, PTGER1, PTGES2, PTGES3, PTGFRN, PTK7, PTMS, PTPN1, PTPRD, PTPRF, PTPRG, PTPRJ, PTPRM, PTPRS, PTPRT, PTTG1IP, PXYLP1, PYCARD, QPRT, QSOX1, QTMAN, RAB11FIP1, RAB34, RAB7A, RABGAP1L, RACK1, RAD23A, RAI14, RAI2, RALGAPA2, RALGPS2, RALYL, RAMP1, RAMP2, RAMP3, RANBP17, RANBP2, RAP1GDS1, RAPGEF1, RARB, RASD1, RASEF, RASGEF1A, RASL11A, RASSF2, RASSF4, RB1, RBCK1, RBM47, RBM6, RBPJ, RCAN2, RCC2, RCL1, RDX, RELB, RELL1, RERG, REV3L, RFTN1, RGMA, RGS10, RGS2, RGS9, RHOB, RHOBTB3, RIGI, RIN2, RLF, RNASE4, RNASEH2C, RNF145, RNF19A, RNF207, RNF216, RNF217, ROBO1, ROBO2, ROMO1, RORA, RPL10A, RPL12, RPL14, RPL17, RPL18, RPL18A, RPL19, RPL21, RPL22, RPL23A, RPL24, RPL26, RPL28, RPL29, RPL30, RPL31, RPL32, RPL34, RPL35, RPL35A, RPL36, RPL36A, RPL36AL, RPL37, RPL37A, RPL38, RPL39, RPL4, RPL5, RPL6, RPL7A, RPL8, RPL9, RPLP0, RPLP2, RPS10, RPS11, RPS12, RPS13, RPS14, RPS15, RPS15A, RPS16, RPS18, RPS19BP1, RPS2, RPS21, RPS23, RPS24, RPS25, RPS26, RPS27, RPS28, RPS29, RPS3, RPS3A, RPS4Y1, RPS5, RPS6, RPS7, RPS8, RPS9, RPSA, RRAS, RSL24D1, RSPO2, RSPO3, RTF1, RTL8C, RWDD1, S100A1, S100A10, S100A4, S100A6, S1PR3, SAMD12, SAMD4A, SAMHD1, SASH1, SAT1, SAT2, SBDS, SBF2, SCAI, SCARA3, SCARA5, SCARB1, SCD5, SCLT1, SCLY, SCMH1, SCN7A, SCPEP1, SEC23B, SECISBP2, SELE, SELENBP1, SELENOP, SELENOT, SELENOW, SEM1, SEMA4B, SEMA5A, SEMA6A, SEPTIN7, SERPINA3, SERPINA5, SERPINB1, SERPINB9, SERPINE2, SERPINF1, SERPING1, SERTAD1, SETBP1, SETD5, SEZ6L2, SFRP1, SFRP2, SGCD, SGCE, SGMS1, SH3PXD2B, SHISA3, SIK3, SIL1, SKIL, SKP1, SLC12A7, SLC19A2, SLC1A2, SLC22A23, SLC24A3, SLC25A13, SLC25A25, SLC25A27, SLC25A6, SLC27A6, SLC2A3, SLC2A6, SLC30A7, SLC38A2, SLC39A11, SLC39A9, SLC40A1, SLC41A2, SLC5A6, SLCO2B1, SLIT3, SMAD9, SMAP2, SMARCA1, SMARCA4, SMIM12, SMOX, SMYD4, SNAI2, SNAP23, SNAP91, SNCAIP, SNX10, SNX3, SNX9, SOBP, SOCS3, SOD1, SOD2, SOD3, SON, SORBS3, SORCS1, SORL1, SOS1, SOX4, SOX5, SOX6, SOX8, SOX9, SPAG1, SPARCL1, SPART, SPATA6L, SPATS2L, SPIB, SPIC, SPON1, SPON2, SPRED2, SPRY1, SPSB1, SQLE, SQSTM1, SREBF2, SRGAP1, SRGN, SRI, SRP14, SRPX, SRSF5, SSBP2, SSRP1, SSX2IP, ST13, ST3GAL1, ST6GAL1, ST6GALNAC6, ST7, ST8SIA1, STAR, STAT4, STEAP2, STEAP4, STIM2, STK17B, STOM, STON1, STRA6, STRAP, STXBP4, STXBP6, SULF1, SUMO2, SUSD1, SV2B, SVEP1, SYNDIG1, SYNE1, SYNGR2, SYNJ2, SYNM, SYNPO2, SYT1, SYTL3, TAGLN, TAGLN2, TAOK3, TARBP1, TBC1D4, TCEA1, TCF12, TCF21, TCF7L1, TCF7L2, TCIM, TCN2, TDO2, TDRP, TENM4, TERF2IP, TF, TFPI, TGFBR3, TGM2, THBS1, THBS2, TIAM1, TIGAR, TIMMDC1, TIMP2, TIMP3, TIPE3, TLCD1, TLE4, TLE5, TLR1, TLR4, TM7SF3, TMA7, TMED2, TMEM108, TMEM119, TMEM131L, TMEM132C, TMEM150C, TMEM158, TMEM163, TMEM176A, TMEM178B, TMEM47, TMEM65, TMEM98, TNC, TNFAIP2, TNFAIP3, TNFRSF14, TNFRSF6B, TNFRSF9, TNFSF12, TNFSF13, TNFSF13B, TNIP2, TNRC6C, TNS2, TNS3, TNXB, TOGARAM1, TOM1L1, TOMM7, TP53I3, TPD52L1, TPM2, TPM4, TPT1, TRABD2A, TRAF1, TRAF3, TRAPPC9, TRIM14, TRIM16, TRIO, TRIP12, TRIR, TRMT11, TRMT112, TSC22D3, TSPAN15, TTC1, TTLL7, TUBA1A, TUBA1B, TUBA1C, TUBB2B, TUBB4B, TUBB6, TULP4, TUT4, TUT7, TVP23C, TXNIP, TYMP, UBA52, UBB, UBE2F, UBE2S, UBL5, UFC1, UNC50, UQCRB, UQCRC2, USP34, USP54, USPL1, UTRN, UVRAG, VAV2, VCAM1, VCAN, VEGFA, VEGFB, VEGFC, VEZF1, VILL, VPS13D, VPS37B, VPS8, VTI1B, VWA1, WBP11, WDR13, WDR37, WDR83OS, WLS, WWOX, XBP1, XKR4, XRCC1, XRCC6, XYLT2, YBX3, YIPF4, YPEL3, YTHDC1, ZBTB10, ZBTB16, ZBTB46, ZC3H7A, ZDHHC14, ZEB1, ZEB2, ZFAND2A, ZFAND3, ZFAND5, ZFAND6, ZFP36, ZFP36L1, ZFP36L2, ZMIZ2, ZMYM2, ZNF10, ZNF267, ZNF292, ZNF358, ZNF385A, ZNF407, ZNF467, ZNF521, ZNF639, ZNF804B, ZRANB2

Column: jem_20250471_tables4.xlsx-PP_CXCL10-gene
Genes (487): ACP1, ACP2, ACTN1, ACVR1, ADAMTS1, ADAR, ADIRF, ADPRS, AGPAT3, AIDA, ALPK1, ANTXR2, ANXA7, AP1M1, APOBEC3C, APOBEC3G, APOL1, APOL2, APOL3, APOL6, ARF3, ARFIP2, ARHGAP20, ARHGEF9, ARL9, ARNT, ASAH1, ASL, ATG12, ATIC, ATL3, ATOX1, ATR, BACC1, BATF2, BIRC3, BLTP3A, BMAL2, BNC2, BOLA3, BORCS8, BTBD7, BTN3A1, BTN3A2, BTN3A3, BUD13, C19orf12, C1GALT1, C1GALT1C1, C1orf21, C1orf54, C2, C5orf15, CA3, CACUL1, CADPS2, CALHM6, CALR, CAMK2N1, CASP1, CASP4, CBR1, CCDC12, CCDC137, CCDC47, CCDC92, CCL19, CCL5, CCND3, CCT6A, CD302, CD40, CD47, CD82, CDC42SE2, CDK2AP2, CETN2, CFB, CFHR1, CHI3L1, CHRDL2, CHST14, CHST3, CIAO1, CIMAP1B, CLN3, CLU, CMPK2, COL4A1, COMMD4, COPB2, CREB3, CSF1, CSNK1G1, CTSH, CTSS, CTTNBP2NL, CWC15, CX3CL1, CXCL10, CXCL11, CXCL9, CYBA, CYLD, CYP1B1, DDX1, DDX18, DECR1, DEK, DENND6A, DGKH, DHX58, DIS3, DLG2, DNAJC17, DNPEP, DOCK10, DOK1, DRAM1, DRAM2, DTD1, DTX3L, DYNLT1, ECHS1, EFR3A, EGLN2, EIF2AK2, EIF2S2, EIF4E3, EIF5A, ELOVL5, ELP1, EMB, EMC6, EMC9, EPB41L4A, EPHB2, EPSTI1, ERAP1, ERAP2, ETV7, EXOC3L4, FADS1, FADS2, FAM13C, FARP2, FBN1, FBXO6, FBXO7, FBXW5, FKBP11, FKBP9, FNDC3A, FUT4, FXYD1, FYRD1, GAB2, GART, GBP1, GBP2, GBP3, GBP4, GBP5, GCH1, GFPT1, GLIPR2, GLRX, GLS, GMPPA, GMPPB, GMPR, GNG5, GP1BA, GPR137, GRIP2, GSDMD, GSTK1, GTF3C6, GTPBP1, GUK1, HAPLN3, HERC5, HERC6, HIVEP1, HLA-DMA, HLA-DMB, HLA-DOB, HLA-DPA1, HLA-DPB1, HLA-DQA1, HLA-DQA2, HLA-DQB1, HLA-DRA, HLA-DRB1, HLA-DRB5, HLA-E, HLA-F, HOXB2, HSD11B1, HSPA8, HSPB6, IDO1, IFI16, IFI27, IFI27L1, IFI30, IFI35, IFI44, IFI44L, IFI6, IFIH1, IFIT1, IFIT2, IFIT3, IL15, IL15RA, IL18BP, IL32, IL3RA, IRAG1, IRF2, IRF7, IRF9, ISG15, ISG20, ISOC2, ITGA2, JAK2, KCNE4, KHDRBS2, KRIT1, LAMTOR3, LAP3, LARS1, LGALS9, LITAF, LRRK1, LSM3, LSM6, LTBP4, LY6E, MANF, MAP3K14, MAPK10, MAPRE2, MARCHF9, MCFD2, ME3, MFSD12, MICALL2, MID1, MMP19, MOB1A, MOV10, MPZL1, MRPL57, MRPS18C, MRPS23, MSC, MT2A, MTA1, MTA3, MTCH2, MTHFD2, MTRF1L, MX1, MX2, MYCBP2, MYDGF, MYLK, NANS, NDFIP2, NDUFA10, NDUFA3, NEDD1, NEGR1, NEMF, NFE2L3, NID1, NINJ1, NIPAL2, NLGN4Y, NMI, NOSIP, NPAS3, NPB, NRP2, NRXN3, NSL1, NUB1, NUPR1, OAS1, OAS2, OAS3, OGFR, OPTN, ORC4, P4HB, PAK3, PALM2AKAP2, PARK7, PARP11, PARP14, PARP9, PCCB, PCDH7, PCGF5, PCIF1, PDIA3, PDIA6, PDLIM1, PELI2, PHF11, PIP4K2A, PLAAT4, PLEKHF1, PLEKHH2, PLEKHO1, PLPP1, PLXNC1, PML, POLR2J, POLR3D, POMP, PPA1, PPP2R3A, PPP2R5E, PRDX3, PRELID1, PRKCA, PRKD3, PSENEN, PSMA2, PSMA4, PSMA6, PSMB1, PSMB10, PSMB3, PSMB8, PSMB9, PSMC2, PSMC3, PSMD13, PSMD7, PSME1, PSME2, PSMF1, PTGIR, PTPN12, PTPRT, PUF60, QDPR, RAB10, RAB20, RAB4B, RALGPS1, RALYL, RAMP3, RANBP10, RARRES1, RASA3, RBCK1, RBM42, RBMX, RBP5, RCN1, RFX7, RIGI, RNF213, RO60, RORA, RSAD2, RTP4, S100A11, SAMD9L, SCARA3, SCML1, SDHA, SDHAF2, SEC61B, SECTM1, SEL1L, SELENOI, SEMA3D, SERPINA3, SERPINB9, SERPINF2, SF3A2, SGMS1, SHC1, SHFL, SHISA3, SLAMF8, SLC15A4, SLC25A28, SLC39A14, SLFN12, SMARCA2, SMIM12, SMIM26, SNAPIN, SNRK, SNRPG, SNX27, SNX33, SOAT1, SP100, SP140L, SPHK1, SQOR, SRFBP1, SRM, SSR3, ST3GAL2, STAMBPL1, STAT1, STAT2, STIP1, STK24, STT3B, STX4, STXBP1, SULF2, SURF6, SYNE1, SYNGR2, TACO1, TAP1, TAP2, TBC1D1, TBK1, TCF21, TCF25, TCHP, TDO2, TDRD7, TIMM10B, TMEM140, TMEM205, TMEM51, TMEM9B, TMX1, TNFAIP2, TNFAIP6, TNFRSF14, TNFRSF6B, TNFSF10, TNFSF13B, TPD52L1, TPST1, TRAFD1, TRAM1, TRIM22, TRIM38, TSTD1, TULP4, TVP23A, TWIST2, TXNL4A, TYMP, UBD, UBE2L6, UBE2Z, UBE3C, UFD1, UHMK1, UIMC1, USP15, VAMP5, VCAM1, VIPR2, WARS1, WDFY1, WDPCP, XAF1, XRN1, YIF1A, ZDHHC24, ZDHHC7, ZNF160, ZNF184, ZNF326, ZNF385B, ZNF385D, ZNF618, ZNFX1, ZNRF2

Column: jem_20250471_tables4.xlsx-PP_MRC-gene
Genes (844): A2M, ABCA1, ABCC3, ABCC4, ABHD14B, ABI3BP, ACER3, ACTA2, ADAMDEC1, ADAMTS1, ADAMTS9, ADAMTSL1, ADAMTSL3, ADAMTSL4, ADARB1, ADD1, ADGRB3, ADGRD1, ADGRL2, ADGRL3, ADH1B, ADM, ADRA1A, AFDN, AFF3, AFF4, AGAP1, AGT, AGTRAP, AKAP11, AKAP12, AKAP13, ALCAM, ALDH1A1, ALDH2, ALDH3A2, ALDH9A1, ALDOA, ALKAL2, ALPK2, ANGPTL1, ANKRD29, ANPEP, ANXA1, AOC3, AOPEP, APCDD1, APLP2, APOC1, APOE, AR, ARHGAP15, ARHGAP24, ARHGAP28, ARHGAP42, ARHGEF26, ARID4B, ARID5B, ARL6IP1, ARPC1B, ARRDC2, ASAP1, ASPA, ASPH, ASPN, ATP5MC2, ATP6AP2, ATP6V0B, ATP8A2, ATP9A, ATXN7L3B, AXL, BACC1, BAZ1A, BBLN, BCL6, BDKRB2, BEX3, BIRC3, BMAL2, BMERB1, BMP2, BMP5, BMP7, BNC2, BOC, BRD2, BSG, BTG1, C12orf75, C16orf89, C1QL1, C1QTNF3, C1orf54, C2, C7, CA3, CACNA2D3, CADM3, CALU, CAMK1D, CAMK2D, CAPG, CARD16, CARHSP1, CAV1, CAV2, CCDC6, CCDC68, CCDC80, CCL19, CCL2, CCL21, CCN1, CCN2, CCN4, CCND3, CD24, CD2AP, CD302, CD34, CD55, CD59, CD82, CD8B2, CD9, CDC37L1, CDH11, CDH13, CDK14, CDKN1A, CELF2, CENPW, CES1, CFB, CFD, CFH, CFI, CHI3L1, CHIC2, CHL1, CHN1, CHP1, CHRDL1, CHRDL2, CHRM3, CILP, CISD1, CLIP3, CLSTN2, CLU, CMIP, CMSS1, CNN1, CNTN1, CNTN4, COL11A1, COL14A1, COL23A1, COL4A5, COL5A1, CP, CPA6, CPE, CPED1, CPM, CR1L, CREB5, CRTAP, CRYAB, CRYBG3, CSNK1A1, CSRNP3, CSRP1, CSRP2, CST1, CSTPP1, CTDSPL, CTHRC1, CTNND2, CTSB, CTSD, CTSF, CTSH, CTSK, CTSS, CTSZ, CXCL12, CXCL13, CXCL14, CXCL2, CXCR4, CYBRD1, CYGB, CYP27A1, CYP7B1, DAAM1, DAB2, DCLK1, DDAH2, DDHD1, DDIT4, DDR2, DENND1A, DENND2A, DENND2B, DEPP1, DGKH, DIAPH2, DIO2, DIPK2A, DKK3, DLC1, DLG1, DLL1, DMKN, DNAJB1, DNAJB4, DNAJB6, DNAJC1, DOCK5, DPP7, DPT, DPYD, DSP, DTNA, DUSP6, EBF1, ECE1, ECM1, EDIL3, EDNRB, EFEMP1, EFNA5, EGFL6, EGLN3, EIF3F, EIF3L, EIF4A2, EIF4B, EIF5, ELL, EMB, EMC7, EMD, EMID1, EMP1, EMP2, ENHO, EPAS1, EPB41L2, EPB41L3, EPHA3, EPHB6, EPN2, EPSTI1, ESD, EXOC2, EZR, F10, F11R, F2R, F3, FABP5, FAIM2, FAM107A, FAM13A, FAM13C, FAM162A, FAM20C, FANCC, FARP1, FBL, FBLN1, FBLN5, FBXO32, FEZ2, FGF10, FGF13, FGF14, FGF7, FHIT, FHL1, FHL2, FIBIN, FILIP1, FKBP5, FLNB, FLRT2, FMNL2, FNDC1, FNDC3B, FOXF2, FOXN3, FOXO1, FOXP1, FOXP2, FRMD6, FRY, FRZB, FSIP1, FXYD1, FXYD5, FYN, FZD7, G3BP1, GAB1, GADD45G, GALNT18, GARNL3, GASK1B, GBP4, GCLC, GFRA1, GJA1, GLI3, GLIPR2, GLUL, GMFG, GNA14, GNAI1, GNAL, GNG2, GOLM2, GPC4, GPC6, GPNMB, GPR176, GPX3, GRAMD2B, GREM1, GRIA4, GRINA, GRK5, GRN, GSN, GSTM1, GSTM2, GSTM3, GSTM5, GUCY1A1, GUCY1B1, GXYLT2, H1-4, H2AX, H4C3, HACD4, HDAC9, HDLBP, HEXA, HIF3A, HIPK2, HLA-DPB1, HLA-DRA, HLA-DRB1, HLA-DRB5, HMCN2, HMGB2, HMGCLL1, HMGN2, HMGN3, HNRNPDL, HPGD, HPSE2, HSPB2, HSPB6, HSPB8, ID2, ID3, ID4, IFI27, IFI27L2, IFI30, IFITM2, IGF2, IGFBP3, IGFBP4, IGFBP6, IGFBP7, IKBIP, IL11RA, IL15, IL15RA, IL1R1, IL33, IL3RA, IL7, IMPDH2, INHBA, INPP4B, INSC, IRF2BP2, ISG15, ISOC1, ITGA11, ITGA5, ITGA8, ITGB1, ITGB8, ITIH5, ITPR2, ITPRID2, ITPRIP, JAK2, KANK1, KANK2, KCNH1, KCNT2, KCTD12, KCTD9, KEL, KIAA0408, KIAA1217, KITLG, KLHL24, KREMEN1, KRT18, KRT8, L3MBTL4, LAMA2, LAMA3, LAMA4, LAMA5, LAMB1, LDAF1, LDB2, LDLR, LDLRAD3, LDLRAD4, LGALS3BP, LIFR, LIMCH1, LIMS1, LMO4, LMOD1, LOX, LOXL1, LOXL2, LPAR1, LRIG1, LRMDA, LRRN3, LTBP1, LUM, LY6E, MAFB, MAFF, MAMDC2, MAML3, MAOA, MAOB, MAP3K20, MAP3K5, MAPRE2, MARCKS, MASP1, MAST4, MATN2, MBOAT1, MBOAT2, MCC, MCTP2, MDFIC, MDK, MEF2A, MEIS1, MEIS2, MFAP4, MFGE8, MGAT5, MGLL, MGP, MICAL2, MID1, MIER1, MITF, MLLT3, MMD, MMP11, MMP2, MMP23B, MOB1B, MORC4, MT-ATP8, MT-ND6, MTHFD2, MUSK, MXRA5, MXRA7, MYC, MYCBP2, MYDGF, MYH11, MYL12A, MYL9, MYO16, MYO1E, MYO9B, NCAM1, NCKAP5, NCOA7, NDRG2, NDUFS5, NDUFS8, NECTIN2, NEGR1, NELL1, NENF, NET1, NEXN, NFASC, NFE2L2, NFE2L3, NFIA, NFIB, NFIX, NFKBIZ, NICOL1, NINJ1, NLGN4X, NOP53, NPB, NPHS1, NPNT, NR2F2, NR4A1, NRG1, NRP1, NRXN3, NSG1, NT5E, NUCKS1, NUDT21, NUDT4, OBSCN, OGN, OLFML3, OPTN, OSBPL1A, OSBPL8, OSR1, OTULINL, PAG1, PAMR1, PAPPA, PAQR5, PBX3, PBXIP1, PCDH11X, PCDH11Y, PCDH18, PCDH7, PCOLCE, PDE1A, PDE3A, PDE4D, PDE4DIP, PDE5A, PDE7B, PDGFC, PDGFD, PDGFRA, PDIA5, PDIA6, PDK4, PDLIM3, PDLIM5, PDPN, PDZRN4, PEA15, PEAK1, PERP, PGM1, PGRMC2, PHACTR2, PHF3, PHIP, PHLDB2, PID1, PIEZO2, PIK3IP1, PIK3R1, PIM3, PKIG, PKP2, PLAAT4, PLAC9, PLAT, PLAU, PLBD1, PLCXD3, PLD1, PLD5, PLEKHA5, PLEKHG1, PLPP3, PLSCR1, PLXDC1, PMAIP1, PMEPA1, PNN, PNRC1, POSTN, PPA1, PPDPF, PPL, PPM1B, PPP1R14A, PPP1R14B, PPP3CA, PRDM1, PRELP, PREX2, PRICKLE2, PRKG1, PROCR, PROS1, PRXL2A, PSD3, PSIP1, PSMA1, PTBP2, PTCH1, PTGDS, PTGER1, PTGER2, PTGER3, PTGFR, PTPRD, PTPRE, PTPRG, PTPRM, PTPRS, PTPRT, PTS, PXDN, PYCARD, QPRT, RAB11A, RAB8B, RAI2, RALYL, RASL11A, RCAN2, RCSD1, RELB, RERG, REV3L, RFLNB, RGL1, RGMA, RGS10, RGS7BP, RHOB, RHOBTB3, RIN2, RLF, RNASE4, RND3, RNF146, RNF150, RNF24, RORB, RPL13A, RPL31, RPL36AL, RPL38, RPLP0, RPS20, RPS26, RPS4Y1, RPS6KA5, RRBP1, RSPO2, RSPO3, RTL8C, RTN3, RUNX1, RUNX2, S100A11, SAA1, SAA2, SAMD5, SAMHD1, SAV1, SCN7A, SCPEP1, SDC2, SELENBP1, SEMA3E, SEMA4D, SEMA6D, SERPINA3, SERPINE2, SF3A2, SFMBT2, SFPQ, SFRP1, SFRP2, SGCB, SGCZ, SH3BP5, SH3KBP1, SH3PXD2B, SH3RF3, SHANK2, SHISA3, SIK3, SLC1A1, SLC22A3, SLC25A48, SLC40A1, SLC8A1, SLIT2, SLIT3, SMARCA2, SMARCD2, SMIM3, SMPDL3A, SNTB1, SOCS1, SOD1, SORBS3, SORCS1, SORCS2, SOX4, SOX5, SOX6, SP5, SPARCL1, SPART, SPATA13, SPATA6, SPON2, SPTAN1, SRGAP1, SRPX, SRSF5, SSC5D, SSH1, ST3GAL1, STARD13, STEAP4, STON1, SVEP1, SVIL, SYNE1, SYNE2, TAC3, TACC1, TAGLN, TAPBP, TBX3, TCF21, TCF7L2, TCIM, TDO2, TEAD1, TECR, TENM2, TENT5A, TGFB1, TGFBI, TGFBR3, THBS1, THRB, THSD4, THY1, TIPE3, TJP1, TM4SF1, TMED1, TMEM119, TMEM132A, TMEM204, TMEM266, TMEM47, TMOD1, TMT1A, TMTC1, TMX4, TNFAIP3, TNFRSF10B, TNFRSF10D, TNFRSF1B, TNFRSF4, TNFRSF6B, TNFSF11, TNFSF13, TNFSF13B, TNIP2, TNS3, TNXB, TOP1, TOR1AIP1, TOX, TP53INP1, TPD52L1, TRHDE, TRIM16, TRIO, TRPA1, TRPS1, TSHZ3, TSLP, TSPAN11, TSPAN33, TSPAN4, TSPAN8, TSTD1, TTLL7, TUSC3, TXNIP, TYMP, UBE2E2, USF3, USP53, UTRN, VAMP2, VASN, VCAN, VEGFC, VGLL4, VIPR2, VWC2, WARS1, WFDC1, WLS, WNT5B, WWP1, XKR4, ZBTB16, ZEB1, ZEB2, ZFP36L2, ZFPM2, ZHX3, ZNF106, ZNF407, ZNF638, ZNF704, ZNF804A, ZNF804B, ZYX
